Paper: PMC9232254
Gene lists read by software from the paper's tables and supplementary files (Rummagene). Names were converted to human gene symbols, whatever the organism studied; row order is not kept.

Column: Table_2.xlsx-Sheet1-CSEGs
Caption: were excluded, leaving 747 genes that were necessary for glioma cell survival in vitro (**Table S2**)  Click here for additional data file
Genes (740): AARS1, ABCE1, ABCF1, ACTL6A, ACTR10, ACTR2, AIRIM, AKIRIN2, ALDOA, ALG1, ALG11, ALG2, ANAPC1, ANAPC10, ANAPC11, ANAPC2, ANAPC4, ANAPC5, ANKLE2, AQR, ARCN1, ARIH1, ARL2, ARMC7, ATP2A2, ATP5MF, ATP6V0B, ATP6V0C, ATP6V1A, ATP6V1B2, ATP6V1E1, ATP6V1F, AURKA, AURKB, BANF1, BANP, BIRC5, BOP1, BRF1, BRF2, BRIX1, BUB1B, BUB3, BUD23, BUD31, BYSL, CACTIN, CARS1, CCNA2, CCNK, CCT2, CCT3, CCT4, CCT5, CCT6A, CCT7, CCT8, CDC123, CDC16, CDC20, CDC23, CDC27, CDC37, CDC42, CDC45, CDC5L, CDC6, CDC7, CDC73, CDCA8, CDK1, CDK7, CDK9, CDT1, CENATAC, CENPK, CENPN, CENPW, CFAP298, CHAF1A, CHAF1B, CHD4, CHEK1, CHMP2A, CHMP4B, CHMP6, CIAO1, CIAO2B, CIAO3, CKAP5, CLNS1A, CLP1, CLTC, CNIH4, CNOT3, COPA, COPB1, COPB2, COPE, COPG1, COPS5, COPS6, COPZ1, CPSF1, CPSF2, CPSF3, CPSF4, CRCP, CRNKL1, CSE1L, CTCF, CTDP1, CWC22, DAD1, DARS1, DBR1, DCTN5, DDB1, DDX10, DDX18, DDX20, DDX24, DDX41, DDX46, DDX47, DDX49, DDX54, DDX55, DDX56, DHDDS, DHX15, DHX16, DHX33, DHX37, DHX8, DKC1, DMAP1, DNAJC17, DNAJC8, DONSON, DPAGT1, DPH3, DTL, DUT, DYNC1H1, DYNC1I2, DYNLRB1, ECD, EEF1A1, EEF1G, EEF2, EEF2KMT, EFTUD2, EIF1AD, EIF2B2, EIF2B3, EIF2B4, EIF2B5, EIF2S1, EIF2S2, EIF2S3, EIF3A, EIF3B, EIF3D, EIF3E, EIF3F, EIF3G, EIF3I, EIF4A3, EIF4E, EIF5, EIF6, ELOB, ELOC, EPRS1, ERCC3, ERH, ESPL1, ESS2, ETF1, EXOSC2, EXOSC4, EXOSC6, EXOSC7, FARSA, FARSB, FAU, FBL, FCF1, FSAF1, FTSJ3, GAPDH, GEMIN5, GGPS1, GGTLC2, GINS1, GINS2, GINS4, GNL2, GNL3, GNL3L, GPN1, GPN2, GPN3, GPS1, GRPEL1, GSPT1, GTF2A2, GTF2B, GTF2E1, GTF2E2, GTF2F2, GTF2H1, GTPBP4, H2AC15, H2AC16, H2BC11, H2BC15, H2BC5, H3C13, HARS1, HAUS1, HAUS3, HAUS4, HAUS5, HAUS6, HAUS8, HCFC1, HEATR1, HINFP, HMGCS1, HNRNPC, HNRNPK, HNRNPL, HSPA5, HSPA9, HSPD1, HSPE1, HYOU1, IARS1, IGBP1, IK, ILF2, IMP3, IMP4, INCENP, INTS1, INTS11, INTS3, INTS4, INTS8, INTS9, IPO7, ISCU, ISY1, KARS1, KAT8, KIF11, KIF18A, KIF23, KIN, KPNB1, KRR1, KRT8, LARS1, LCE5A, LONP1, LRR1, LSG1, LSM11, LSM2, LSM3, LSM4, LSM5, LSM6, LSM7, LSM8, LTO1, LUC7L3, LYRM4, MAD2L1, MAK16, MASTL, MCM2, MCM3, MCM4, MCM5, MCM6, MCM7, MDN1, MED11, MED14, MED17, MED20, MED22, MED28, MED30, MED31, MED4, MED6, MED8, MEPCE, MFAP1, MMS22L, MPHOSPH10, MTBP, MTOR, MTREX, MZT1, NAA10, NAA50, NACA, NAPA, NARS1, NAT10, NCAPD2, NCAPG, NCBP1, NCBP2, NDC80, NEDD1, NEDD8, NELFB, NFS1, NHP2, NIFK, NIP7, NLE1, NMD3, NOB1, NOC4L, NOL10, NOL6, NOP16, NOP2, NOP56, NOP58, NPLOC4, NRF1, NSA2, NSF, NUBP1, NUDT21, NUF2, NUP133, NUP160, NUP205, NUP214, NUP85, NUP88, NUP93, NUS1, NUTF2, NVL, NXF1, OGT, ORC1, ORC6, OSGEP, PABPN1, PAFAH1B1, PAK1IP1, PAM16, PCBP1, PCNA, PDCD11, PDCD2, PDRG1, PELP1, PES1, PFDN2, PFDN6, PHAX, PHB1, PHB2, PHF5A, PLK1, PMPCB, POLA2, POLD1, POLD2, POLD3, POLE, POLE2, POLR1A, POLR1B, POLR1C, POLR1F, POLR2B, POLR2C, POLR2D, POLR2E, POLR2F, POLR2G, POLR2H, POLR2I, POLR2L, POLR3A, POLR3B, POLR3C, POLR3F, POLR3H, POLR3K, POP5, PPAN, PPIL2, PPP1R12A, PPP2R1A, PPWD1, PRC1, PREB, PRELID1, PRELID3B, PRIM1, PRMT1, PRMT5, PRPF19, PRPF31, PRPF38A, PRPF38B, PRPF6, PRPF8, PSMA1, PSMA2, PSMA3, PSMA4, PSMA5, PSMA6, PSMA7, PSMB1, PSMB2, PSMB3, PSMB4, PSMB5, PSMB7, PSMC1, PSMC3, PSMC4, PSMC5, PSMC6, PSMD1, PSMD11, PSMD12, PSMD14, PSMD2, PSMD3, PSMD4, PSMD6, PSMD7, PSMD8, PSMG3, PSMG4, PUF60, PWP2, RABGGTA, RABGGTB, RACGAP1, RACK1, RAD21, RAD51, RAE1, RAN, RANGAP1, RBBP4, RBBP6, RBM14, RBM17, RBM19, RBM22, RBM25, RBM39, RBM8A, RBMX, RBX1, RCC1, RFC2, RFC3, RFC5, RIOK2, RNGTT, RNMT, RNPC3, RPA1, RPA2, RPA3, RPAIN, RPAP1, RPAP2, RPL10A, RPL11, RPL12, RPL13, RPL13A, RPL14, RPL15, RPL18, RPL18A, RPL19, RPL21, RPL23, RPL23A, RPL24, RPL26, RPL27, RPL27A, RPL3, RPL30, RPL31, RPL32, RPL35, RPL35A, RPL36, RPL37, RPL37A, RPL38, RPL4, RPL5, RPL6, RPL7, RPL8, RPLP0, RPLP1, RPLP2, RPP21, RPP30, RPP40, RPS10, RPS11, RPS12, RPS13, RPS15, RPS15A, RPS16, RPS18, RPS19, RPS2, RPS20, RPS21, RPS23, RPS24, RPS25, RPS27A, RPS29, RPS3, RPS4X, RPS5, RPS6, RPS7, RPS8, RPS9, RPSA, RRM1, RRM2, RRN3, RRP1, RRP12, RRS1, RSL1D1, RTF2, RUVBL1, RUVBL2, SACM1L, SAE1, SAP18, SAP30BP, SART3, SBDS, SBNO1, SCFD1, SDAD1, SDE2, SEC13, SEC61A1, SEC61G, SF1, SF3A1, SF3A2, SF3A3, SF3B1, SF3B2, SF3B3, SF3B4, SF3B5, SF3B6, SFPQ, SGO1, SKP1, SLC39A7, SLU7, SMC1A, SMC2, SMC4, SMG1, SMR3B, SMU1, SNAPC1, SNAPC2, SNAPC3, SNAPC4, SNAPC5, SNRNP200, SNRNP25, SNRNP27, SNRNP35, SNRNP70, SNRPA1, SNRPB, SNRPC, SNRPD1, SNRPD2, SNRPD3, SNRPF, SNU13, SNW1, SOD1, SPC24, SPC25, SPCS2, SPCS3, SPDL1, SPOUT1, SRBD1, SRCAP, SRP19, SRP54, SRP72, SRP9, SRSF1, SRSF2, SRSF3, SRSF7, SS18L2, SSRP1, SSU72, STX5, SUPT16H, SUPT5H, SUPT6H, SYMPK, SYS1, TAF1C, TAF6, TANGO6, TARS1, TBCD, TBL3, TCP1, THOC2, THOC3, THOC7, TICRR, TIGD1, TIMELESS, TIMM10, TINF2, TIPIN, TNPO3, TOMM22, TOMM40, TONSL, TOP1, TOP2A, TOP3A, TOPBP1, TRAPPC11, TRAPPC3, TRAPPC4, TRAPPC5, TRAPPC8, TRIAP1, TRMT112, TRRAP, TSR1, TSR2, TTC27, TUBA1B, TUBB, TUBG1, TUBGCP2, TUBGCP3, TUBGCP5, TUT1, TXN, TXNL4A, U2AF2, U2SURP, UBA1, UBA2, UBA52, UBE2I, UBL5, UBTF, UFD1, UPF2, URI1, USP36, USP39, USP5, USPL1, UTP11, UTP15, UTP20, UTP23, UTP4, VARS1, VCP, VIRMA, VPS25, VPS28, WARS1, WDHD1, WDR12, WDR3, WDR33, WDR43, WDR5, WDR55, WDR70, WDR74, WDR75, WDR77, WDR82, WEE1, XAB2, XPO1, XRCC5, XRCC6, YAE1, YARS1, YJU2, YKT6, ZBTB11, ZBTB35, ZMAT2, ZMAT5, ZNF207, ZNF830, ZNHIT2, ZPR1, ZRSR2

Column: Table_1.xlsx-Sheet1-FRGs
Caption: CGGA regulations for accessing data. Information on 388 FRGs was acquired from FerrDb (http://www.zhounan.org/ferrdb/) (**Table S1**)  Click here for additional data file
Genes (354): ABCC1, ABHD12, ACADSB, ACO1, ACOT1, ACSF2, ACSL3, ACSL4, ACVR1B, AEBP2, AGPAT3, AGPS, AHCY, AIFM2, AKR1C1, AKR1C2, AKR1C3, ALB, ALDH3A2, ALOX12, ALOX12B, ALOX15, ALOX15B, ALOX5, ALOXE3, AMN, ANGPTL7, ANO6, AQP3, AQP5, AQP8, AR, ARF6, ARRDC3, ASNS, ATF2, ATF3, ATF4, ATG13, ATG16L1, ATG3, ATG4D, ATG5, ATG7, ATM, ATP5MC3, ATP6V1G2, AURKA, BACH1, BAP1, BCAT2, BECN1, BID, BMAL1, BNIP3, BRD2, BRD3, BRD4, BRD7, BRDT, BRPF1, CA9, CAPG, CARS1, CAV1, CBS, CD44, CD82, CDCA3, CDH1, CDKN1A, CDKN2A, CDO1, CEBPG, CGAS, CHAC1, CHMP5, CHMP6, CHP1, CISD1, CISD2, CP, CS, CTSB, CXCL2, CYB5R1, CYBB, CYP4F8, DAZAP1, DCAF7, DDIT3, DDIT4, DECR1, DLD, DNAJB6, DPP4, DRD4, DRD5, DUOX1, DUOX2, DUSP1, EGFR, EGLN2, EIF2AK4, EIF2S1, ELAVL1, ELOVL5, EMC2, ENPP2, EPAS1, FADS1, FADS2, FANCD2, FAR1, FBXW7, FH, FLT3, FNDC5, FTH1, FTL, FTMT, FXN, FZD7, G6PD, GABARAPL1, GABARAPL2, GABPB1, GCH1, GCLC, GDF15, GLRX5, GLS2, GOT1, GPAT4, GPT2, GPX2, GPX4, GRIA3, GSK3B, HAMP, HAVCR1, HBA1, HCAR1, HDDC3, HELLS, HERPUD1, HIC1, HIF1A, HILPDA, HMGB1, HMOX1, HNF4A, HRAS, HSD17B11, HSF1, HSPA5, HSPB1, IDH1, IDH2, IFNG, IL1B, IL33, IL6, INTS2, IREB2, ISCU, JDP2, JUN, KDM3B, KEAP1, KLHL24, KRAS, LAMP2, LCE2C, LIG3, LONP1, LPCAT3, LPIN1, LRRFIP1, LURAP1L, LYRM1, MAFG, MAP1LC3A, MAP3K11, MAP3K5, MAPK1, MAPK14, MAPK3, MAPK8, MAPK9, MDM2, MDM4, MFN2, MIOX, MLLT1, MMD, MMP13, MT1G, MT3, MTCH1, MTDH, MTF1, MTOR, MUC1, MYB, NCF2, NCOA3, NCOA4, NEDD4, NEDD4L, NF2, NFE2L2, NFS1, NGB, NNMT, NOS2, NOX1, NOX3, NOX4, NOX5, NQO1, NR1D1, NR1D2, NR4A1, NR5A2, NRAS, NT5DC2, OSBPL9, OTUB1, OXSR1, P4HB, PANX1, PANX2, PARK7, PCK2, PEBP1, PEX10, PEX12, PEX2, PEX3, PEX6, PGD, PHF21A, PHKG2, PIK3CA, PIR, PLA2G6, PLIN2, PLIN4, PML, POM121L12, POR, PPARA, PPP1R13L, PRDX1, PRDX6, PRKAA1, PRKAA2, PRKCA, PROM2, PSAT1, PTEN, PTGS2, RB1, RELA, RGS4, RIPK1, RNF113A, RPL8, RPTOR, RRM2, SAT1, SCD, SCP2, SELENOI, SELENOS, SESN2, SETD1B, SIAH2, SIRT1, SIRT3, SLC11A2, SLC16A1, SLC1A4, SLC1A5, SLC25A28, SLC2A1, SLC2A12, SLC2A14, SLC2A3, SLC2A6, SLC2A8, SLC38A1, SLC39A14, SLC3A2, SLC40A1, SLC7A11, SLC7A5, SMAD7, SNCA, SNX4, SOCS1, SP1, SQSTM1, SRC, SREBF1, SREBF2, SRXN1, STAT3, STEAP3, STING1, STK11, STMN1, SUV39H1, TBK1, TF, TFAM, TFAP2A, TFAP2C, TFR2, TFRC, TGFB1, TGFBR1, TIMM9, TLR4, TMBIM4, TNFAIP3, TP53, TP63, TRIB3, TSC1, TSC22D3, TTPA, TUBE1, TXNIP, TXNRD1, UBC, ULK1, ULK2, USP7, VDAC2, VDR, VEGFA, VLDLR, WIPI1, WIPI2, WWTR1, XBP1, YWHAE, YY1AP1, ZEB1, ZFP36, ZFP69B, ZNF419
